Gene lists read by software from the paper's tables and supplementary files (Rummagene). Names were converted to human gene symbols, whatever the organism studied; row order is not kept.

Genes (8): DNMT3B, GAPDH, GLI1, NANOG, PTCH1, SHH, SOX2, TERT
Column: 12672_2022_498_MOESM2_ESM.xls-Table_S2-Table_S2_Oligonucleotides_used_for_PCR
Caption: Supplementary file2 Table S2. Oligonucleotides used for PCR. (XLS 36 KB)

Paper: PMC9135936
